Paper: PMC6477707
Source: Rummagene, which extracts columns of genes from supplementary tables. Genes are given as human symbols even where the study used another organism, and not in the table's order.

Column: 13000_2019_Article_808.nxml--Sample_Number
Caption: genes (downloaded from PaVE database), nucleotide variations in L1 fragment from HPV genotypes 83, 8**4**  Nucleotide changes identified in HPV84-L1 when compared to the reference sequence (AF293960) in eighteen HPV84+ samplesS1S3S4S5S6S8S10S11S12S17S18S20S21S22S23S24S25S26
Genes (14): RPS15, RPS23, RPS5, RPS25, RPS18, RPS13, RPS16, PSMD1, RPS21, RPS24, RPS26, RPS19, RPS17, RPS20

Column: 13000_2019_Article_808.nxml--Sample_number
Genes (10): RPS21, RPS17, PSMD1, RPS20, RPS26, RPS25, RPS23, RPS18, RPS5, RPS24
